Paper: PMC11626116
Source: Rummagene, which extracts columns of genes from supplementary tables. Genes are given as human symbols even where the study used another organism, and not in the table's order.

Column: pnas.2414333121.sapp.pdf-1-Protein_1
Genes (11): PARP1 MAPK14 ALB ADK CYP2B6 SCN5A ACE AKR1C3 DHFR MBL2 MT-CO2

Column: pnas.2414333121.sapp.pdf-3-Unnamed_0
Genes (6): CYP2B6 ACE MT-CO2 ALB PARP1 SCN5A
